Gene lists read by software from the paper's tables and supplementary files (Rummagene). Names were converted to human gene symbols, whatever the organism studied; row order is not kept.

Genes (302): AKIRIN1, AKIRIN2, ALAS1, ALDH1A3, AMD1, AMOTL2, ANKRD1, APLP2, APPBP2, ARID5A, ARL4D, ARMC6, ASB8, ASXL1, ATF3, ATF4, ATF6, ATG101, ATOSA, AZIN1, BAG3, BAHD1, BHLHE40, BHLHE41, BLZF1, BRF2, BRMS1, BTBD9, BTG3, C21orf91, C8orf76, CBX4, CCDC14, CCDC59, CCL5, CCND1, CCND2, CCNI, CDC25C, CDCA4, CDCA7L, CDKN1A, CDT1, CEBPG, CENPT, CEP15, CEP164, CEP20, CEP57, CHAC1, CHTF8, CIB1, CLIP3, CLK1, CLU, CMIP, CNTLN, COX15, CREBRF, CREM, CSRNP1, CSRNP2, CTH, DCAF15, DDIT3, DDIT4, DEDD, DNAAF9, DNAJB1, DUSP1, DUSP14, DUSP4, DUSP5, DYRK3, E2F3, EID1, EIF2AK1, ENC1, EPAS1, ERN1, ERRFI1, ETS2, ETV3, FAM32A, FBXL5, FBXO25, FBXO32, FBXW5, FEM1A, FEM1C, FEZ1, FNIP1, FOS, GADD45A, GADD45B, GCH1, GFRA2, GGNBP2, GPATCH2L, GPATCH3, HAPSTR1, HBEGF, HBP1, HDAC9, HERPUD1, HES1, HIF1A, HIPK3, HLA-C, HLX, HSD17B14, HSPA1B, HSPA6, ID1, ID2, ID3, IER2, IER3, IER5, IFI44, IFI6, IFIH1, IFRD1, IP6K2, IPPK, IRAK2, IRF7, JUN, KANSL1L, KBTBD8, KLF10, KLF2, KLF3, KLF4, KLF6, KLF9, KLHL15, KLHL28, KRABD5, LATS2, LNX2, LTAP1, MAGEF1, MAP3K14, MAPK6, MAPK8IP2, MARCHF7, MBD4, MCPH1, MED10, METTL4, MFAP3, MIDN, MLF1, MLKL, MLX, MMP10, MOAP1, MORC4, MORF4L2, MRFAP1, MSANTD4, MSX1, MYL4, MYLIP, N4BP2L2, NAT9, NBPF1, NCOA4, NFE2L1, NFE2L2, NFE2L3, NFKBIZ, NPRL2, NR1D2, NR4A1, NRIP3, OSER1, OSGIN1, OTUD1, PANK3, PHLDA1, PICK1, PIM1, PINK1, PLEKHB2, PLIN2, PLK2, PMAIP1, PNPLA2, PNRC1, POMP, PPM1D, PPP1R15A, PPP1R15B, PPP1R3C, PPP2R3B, PPRC1, PRMT2IP, PRR9, PTOV1, RAMP1, RASD1, RBM18, RBM23, RCAN1, RGL1, RGS2, RGS3, RHOU, RHPN2, RIT1, RLIM, RND3, RNF111, RNF181, RRN3, RSAD2, RTL5, RTL6, SACK1D, SAMTOR, SARAF, SDC4, SESN2, SGK1, SIK1, SKAP2, SKI, SKIL, SLF1, SLX1A, SMOX, SMYD4, SNAI1, SNAI2, SNAPC1, SOX4, SOX9, SPATA13, SPATA2L, SPHK1, SPSB1, SQSTM1, STIL, STK17A, TAF1C, TAF7, TAMALIN, TAX1BP1, TCEAL8, TCEAL9, TENT5A, TFAP2C, TGIF1, THAP1, THAP10, THBD, TICAM1, TNFRSF10D, TNKS, TNKS2, TOB1, TOPORS, TPGS1, TRAF4, TRAPPC14, TRIB3, TRIM55, TRPC4AP, TSPYL1, TSPYL2, TUFT1, USP22, USPL1, WDR76, WSB1, XBP1, ZBTB43, ZBTB5, ZBTB6, ZFAND2A, ZFAND5, ZFP36L1, ZMAT5, ZNF121, ZNF189, ZNF195, ZNF267, ZNF304, ZNF317, ZNF35, ZNF408, ZNF451, ZNF460, ZNF600, ZNF692, ZNF845, ZSWIM6, ZUP1, ZWINT, ZXDC
Column: pnas.2001887117.sd01.xlsx-Dataset_S1C_K-means_clusters-Unnamed_1

Genes (1844): AARS2, AASS, ABCB7, ABCD3, ABCF1, ABHD10, ABHD11, ABHD16A, ABHD17A, ABRAXAS2, ACAA1, ACAD10, ACAD8, ACAD9, ACADM, ACADS, ACADSB, ACAT1, ACBD5, ACIN1, ACO2, ACOT13, ACOT7, ACOX1, ACP6, ACSF2, ACSF3, ACSL3, ACSS1, ACTL6A, ACTR5, ACYP2, ADAMTS12, ADNP, ADPGK, ADPRS, ADSS2, AFDN, AFF3, AFG2B, AFG3L2, AGAP3, AGK, AGPAT5, AGPS, AGTPBP1, AHCYL2, AHDC1, AHNAK2, AIFM1, AIP, AK2, AKAP10, AKAP8, AKAP9, AKTIP, ALDH2, ALDH3A2, ALG13, ALG2, ALG5, ALG6, ALG8, ALG9, ALYREF, AMDHD2, ANAPC10, ANGEL2, ANGPTL2, ANK3, ANKLE2, ANKRD28, ANKRD40, ANKRD44, ANKRD54, AP1B1, AP1G1, AP1M1, AP1S2, AP4M1, APBB2, APEX1, API5, APIP, APMAP, APOBEC3G, APOO, APTX, ARB2A, ARF5, ARFGAP1, ARFGEF1, ARFRP1, ARG2, ARHGAP12, ARHGAP42, ARHGEF1, ARHGEF6, ARHGEF7, ARID1A, ARID1B, ARL15, ARL6IP1, ARL6IP4, ARL8A, ARMC1, ARMC8, ARMCX3, ARMH3, ARPC5L, ARRDC1, ASAH1, ASF1A, ASH2L, ATAD1, ATAD3A, ATE1, ATF1, ATG4C, ATP11A, ATP11B, ATP1B3, ATP5F1A, ATP5F1B, ATP5F1C, ATP5F1D, ATP5MC2, ATP5ME, ATP5MF, ATP5MG, ATP5MJ, ATP5PB, ATP5PD, ATP5PF, ATP5PO, ATP6V0A1, ATP6V1A, ATP6V1B2, ATP6V1C1, ATP6V1G1, ATP8B1, ATP9A, ATP9B, ATPAF1, ATRIP, ATRN, ATRX, ATXN2, ATXN2L, B3GAT3, B3GLCT, BAG1, BAG4, BASP1, BAX, BCAP31, BCKDHA, BCKDK, BCL2L13, BCLAF1, BCS1L, BID, BLOC1S1, BLTP3B, BMPR2, BOLA2, BOLA3, BOP1, BORCS6, BORCS7, BPNT2, BRD4, BRIX1, BTAF1, BTD, BTF3, BTF3L4, BUD13, C17orf75, C19orf25, C1GALT1, C1GALT1C1, C1orf50, C2CD2, C3, CAAP1, CABIN1, CABLES1, CAMK1D, CAND1, CAND2, CANT1, CANX, CAPRIN1, CASC3, CASP6, CBR1, CBX1, CBX3, CCAR2, CCDC127, CCDC186, CCDC22, CCDC43, CCDC47, CCDC51, CCDC93, CCPG1, CCS, CCT2, CCT3, CCT4, CCT5, CCT6A, CCT7, CCT8, CD40, CD47, CDC26, CDC27, CDC5L, CDK11A, CDKN2AIP, CDS2, CDYL, CELF1, CELF2, CELSR1, CENPC, CEP128, CEP170, CEP295, CERS2, CERS6, CERT1, CFAP20, CHAF1A, CHAF1B, CHCHD1, CHCHD3, CHD5, CHERP, CHID1, CHM, CHMP1A, CHMP6, CHMP7, CHN1, CHPF2, CHRAC1, CHSY3, CHTOP, CIAO1, CIC, CINP, CISD1, CKAP2, CKAP5, CLASRP, CLCC1, CLCN7, CLEC11A, CLEC16A, CLN5, CLN8, CLNS1A, CLPB, CLPP, CLPX, CLSTN1, CLTA, CLTC, CMAS, CMC1, CNBP, CNEP1R1, CNOT1, CNOT10, CNOT11, CNOT3, CNOT4, CNOT7, CNOT9, CNP, COA5, COASY, COG1, COG2, COG3, COG7, COG8, COL4A2, COLGALT2, COMMD10, COMMD7, COMP, COPG2, COPS3, COPS5, COPS7B, COPS8, COPS9, COQ8B, COQ9, CORO7, COX17, COX4I1, COX5A, COX5B, COX6A1, COX6B1, COX6C, COX7C, COXFA4, CPSF1, CPSF3, CPSF4, CPSF6, CPSF7, CPT2, CRADD, CRAT, CREB1, CRELD1, CRLF3, CROT, CRY1, CRYZ, CS, CSDE1, CSE1L, CSGALNACT1, CSGALNACT2, CSTF1, CSTF2, CSTF3, CTCF, CTDSPL2, CTNNBL1, CTSF, CTSV, CUL1, CUL2, CUL3, CUL5, CUX1, CWC15, CWF19L1, CYB5A, CYB5B, CYBC1, CYCS, CYP27C1, CYP2S1, CYP2U1, DAPK1, DAZAP1, DCAF1, DCAF11, DCK, DCP1B, DCUN1D1, DDAH1, DDRGK1, DDX1, DDX17, DDX23, DDX39B, DDX42, DDX46, DDX51, DEK, DENND4A, DGAT1, DGCR8, DGKZ, DGLUCY, DHCR7, DHODH, DHRS13, DHRS7, DHRS7B, DHTKD1, DHX15, DHX29, DHX57, DHX58, DHX9, DIABLO, DICER1, DIDO1, DIPK2A, DIS3, DISC1, DKC1, DLAT, DLD, DLST, DNAH9, DNAJB11, DNAJC1, DNAJC14, DNAJC2, DNAJC8, DNAJC9, DNASE2, DNLZ, DNM1L, DNM3, DONSON, DOT1L, DPAGT1, DPF1, DPH5, DPY19L1, DRG1, DSCC1, DUS2, DUSP12, DYM, DYNC1LI1, DYRK1A, EARS2, ECHS1, ECI2, EDC4, EDEM3, EDF1, EEF1E1, EEF1G, EEFSEC, EFCAB14, EFR3B, EFTUD2, EHMT1, EIF1AX, EIF2A, EIF2B2, EIF2B3, EIF2B4, EIF2B5, EIF2S1, EIF2S3, EIF3A, EIF3B, EIF3C, EIF3D, EIF3F, EIF3G, EIF3H, EIF3I, EIF3J, EIF3K, EIF3L, EIF3M, EIF4A2, EIF4A3, EIF4B, EIF4E, EIF4E3, EIF4G1, EIF4G2, EIF4G3, EIF4H, EIF5, EIF5B, EIF6, EIPR1, ELAVL1, ELF2, ELOA, ELOC, ELOVL5, EMC1, EMC10, EMC2, EMC8, EML4, ENGASE, ENOPH1, EPB41, EPB41L1, EPS15L1, ERAL1, ERCC2, ERH, ERI1, ERLEC1, ERMP1, ERO1A, ERP29, ERP44, ETF1, ETFDH, EVI5, EXD2, EXOSC3, EXOSC5, EXOSC6, EXOSC7, EXOSC8, EYA3, F8A1, FAF1, FAM162A, FAM193A, FAM193B, FAM3A, FAM50A, FAM76A, FAM76B, FAM91A1, FARS2, FARSA, FARSB, FASTK, FASTKD4, FAU, FBL, FBLL1, FBXL20, FDX2, FECH, FEN1, FHIP1B, FIGNL1, FIP1L1, FKBP5, FKBP8, FMNL1, FMNL3, FMR1, FOXK2, FRRS1, FRYL, FSTL3, FTO, FUCA2, FUNDC2, FURIN, FXR2, G3BP1, G3BP2, GADD45GIP1, GALM, GALNT13, GALNT16, GALNT4, GAP43, GAR1, GART, GBA1, GCAT, GCC1, GCDH, GCLC, GDE1, GET4, GFER, GFM2, GGA1, GGCT, GGCX, GGH, GID4, GID8, GIGYF2, GIT2, GK, GLB1, GLCE, GLE1, GLMN, GLOD4, GLRX3, GMDS, GMEB1, GMPS, GNA13, GNAI1, GNL3L, GNPDA1, GNPTAB, GNPTG, GNS, GOLGA1, GOLGA4, GOLM2, GOLPH3L, GOLT1B, GON7, GOSR1, GOSR2, GOT2, GPAA1, GPATCH1, GPATCH11, GPD1L, GPD2, GPHN, GPS1, GPS2, GRAMD1B, GRIPAP1, GRWD1, GSK3A, GSK3B, GSPT1, GSPT2, GSTM3, GTF2E1, GTF2H4, GTF2H5, GTF2I, GTPBP1, GTPBP6, GUF1, HABP2, HACD2, HACD3, HADH, HADHA, HADHB, HARS2, HBS1L, HCFC1, HDAC1, HDAC2, HDAC3, HDDC3, HDGFL2, HDHD3, HDHD5, HEATR3, HEATR5B, HECA, HELZ, HIBCH, HINT2, HINT3, HIP1, HIRA, HIRIP3, HM13, HMGA1, HMMR, HMOX2, HNRNPA2B1, HNRNPAB, HNRNPC, HNRNPD, HNRNPDL, HNRNPF, HNRNPH2, HNRNPM, HPDL, HS2ST1, HSD17B10, HSD17B12, HSD17B4, HSD17B7, HSDL2, HSPA14, HSPA5, HSPBP1, HTRA3, HTT, HYOU1, IARS2, IBA57, IDE, IDH3A, IDH3G, IER3IP1, IFIT5, IGF2BP1, IGFBP6, ILF2, ILF3, ILKAP, IMMT, INPP5B, INTS1, INTS10, INTS15, INTS5, INTS7, IPO11, IRGQ, ISCU, IST1, ITFG1, ITPR1, ITSN2, IVD, IWS1, JAK3, JMJD6, JTB, KARS1, KAT2A, KBTBD7, KDM2B, KDM3B, KDSR, KHSRP, KIAA0319L, KIAA0513, KIAA1143, KIAA1614, KIAA2013, KIF14, KIF2A, KIF3A, KIF7, KIFC1, KLHDC4, KLHL17, KLHL22, KPNA4, KRI1, KYAT3, L1CAM, L2HGDH, LAMA1, LAMA3, LAMP2, LAMTOR1, LAMTOR3, LAMTOR4, LAMTOR5, LAP3, LARP1, LARS2, LAS1L, LBR, LCMT1, LDAH, LDB1, LDHB, LEMD2, LEO1, LETM1, LETMD1, LGMN, LIG3, LMAN2, LMBRD2, LOC102724594, LPCAT1, LRCH1, LRP8, LRRC47, LRRC59, LSM12, LSM14A, LSM2, LSM6, LSM7, LSM8, LTN1, LUC7L2, LUC7L3, LYN, LYRM4, LYRM7, LYSMD1, LYSMD3, LZTS2, MACF1, MACROD1, MACROH2A2, MAD1L1, MAGI1, MAGI2, MAGOHB, MAGT1, MAK16, MALSU1, MAN1A1, MAN1A2, MAN2A1, MANBA, MANF, MAP2K4, MAPKAP1, MAPKAPK2, MAPRE3, MARCKSL1, MARK1, MARK2, MAST2, MASTL, MAT2A, MBD2, MBLAC2, MBOAT1, MBTPS1, MCCC1, MCCC2, MCM2, MCM3, MCM4, MCM5, MCM6, MCMBP, MCRIP1, MCUR1, MDC1, MDH1, MDH2, MDK, MDM2, ME1, ME3, MED13L, MED14, MED18, MED20, MED9, MEPCE, MESD, METAP2, METTL14, METTL16, METTL9, MGAT2, MGME1, MIA3, MICU1, MICU2, MIER1, MINPP1, MIPEP, MKI67, MKRN2, MLST8, MLYCD, MMADHC, MMGT1, MMP2, MMS19, MMUT, MOB4, MOCS1, MOCS2, MON2, MOSPD2, MPC2, MPST, MRE11, MRPL1, MRPL10, MRPL11, MRPL12, MRPL13, MRPL15, MRPL17, MRPL19, MRPL2, MRPL20, MRPL21, MRPL22, MRPL23, MRPL27, MRPL28, MRPL3, MRPL30, MRPL32, MRPL34, MRPL35, MRPL37, MRPL38, MRPL39, MRPL4, MRPL40, MRPL42, MRPL43, MRPL44, MRPL45, MRPL46, MRPL47, MRPL48, MRPL49, MRPL51, MRPL53, MRPL54, MRPL57, MRPL58, MRPL9, MRPS10, MRPS11, MRPS14, MRPS15, MRPS16, MRPS18A, MRPS18B, MRPS18C, MRPS22, MRPS23, MRPS25, MRPS26, MRPS27, MRPS28, MRPS30, MRPS31, MRPS33, MRPS5, MRPS6, MRPS7, MRPS9, MRRF, MRTFB, MSH2, MSI1, MT-ATP6, MT-ATP8, MT-ND5, MTCH2, MTERF4, MTFR1, MTFR1L, MTHFSD, MTIF2, MTIF3, MTMR3, MTOR, MTPAP, MTRES1, MTX1, MVK, MYDGF, MYEF2, MYO6, NAA10, NAA15, NAA16, NAA25, NAA50, NABP2, NACA, NACAD, NANP, NAPA, NAPB, NAT10, NAXE, NBAS, NCAM1, NCBP1, NCBP2, NCBP3, NCLN, NCOA5, NCOA6, NCOR1, NDOR1, NDUFA10, NDUFA13, NDUFA2, NDUFA3, NDUFA6, NDUFA8, NDUFA9, NDUFAB1, NDUFAF5, NDUFB11, NDUFB3, NDUFB5, NDUFB6, NDUFB7, NDUFB9, NDUFC1, NDUFS3, NDUFS5, NEB, NEDD1, NELFA, NELFB, NELFCD, NEMP1, NEO1, NF1, NFATC3, NFRKB, NFS1, NFU1, NFX1, NHEJ1, NHP2, NHSL1, NIPBL, NISCH, NIT2, NKTR, NLE1, NMD3, NME4, NME6, NMT1, NOC3L, NOL8, NOL9, NOP16, NOP56, NOP58, NPLOC4, NPM1, NPM3, NR2C2, NR2C2AP, NRDC, NSD2, NSDHL, NSFL1C, NSUN4, NT5DC3, NUBP1, NUCLEOLIN, NUDC, NUDT21, NUDT6, NUFIP2, NUP107, NUP133, NUP153, NUP155, NUP160, NUP205, NUP214, NUP35, NUP37, NUP50, NUP54, NUP62, NUP85, NUP93, NUP98, NXT1, NXT2, OAF, OAT, OCIAD1, OCRL, ODR4, OGDH, OGFR, OPA1, OSBPL11, OSBPL6, OSBPL8, OSGEP, OTC, OTUD4, OTUD6B, OXLD1, PA2G4, PABPC4, PACSIN3, PAFAH1B3, PAG1, PAGR1, PAN2, PAPOLA, PAPSS1, PARG, PARL, PARP1, PARP12, PARS2, PARVB, PATL1, PBDC1, PC, PCBD1, PCBD2, PCBP1, PCBP2, PCCA, PCCB, PCGF2, PCGF5, PCNA, PCNT, PCTP, PCYOX1L, PDCD6, PDE12, PDHA1, PDHB, PDIA3, PDIA4, PDP1, PDPR, PDS5A, PDS5B, PDSS1, PDXP, PECR, PELP1, PEPD, PEX13, PEX3, PEX5, PFDN1, PFDN2, PFDN5, PFDN6, PFKM, PGAM5, PGAP4, PGAP6, PGP, PGS1, PHB1, PHB2, PHF14, PHF21A, PHF5A, PI4KB, PIGA, PIGBOS1, PIGG, PIGN, PITHD1, PITPNM1, PLA2G15, PLAU, PLCG1, PLCH1, PLEKHG3, PLPP6, PLTP, PMPCA, PMPCB, PMS2, PNISR, PNMA2, PNN, PNPLA8, POFUT1, POGLUT1, POGLUT2, POGZ, POLB, POLD1, POLD3, POLDIP2, POLDIP3, POLE2, POLR1D, POLR1E, POLR1G, POLR2H, POLR2I, POLR2K, POP1, PPA2, PPHLN1, PPIG, PPIL4, PPP1R37, PPP1R3D, PPP1R8, PPP2CA, PPP2R1A, PPP3CC, PPP4R3B, PPT1, PPWD1, PRCC, PRDM10, PRDX1, PRELID1, PREX1, PRKCD, PRKCSH, PRMT1, PRMT5, PRMT9, PRP4K, PRPF3, PRPF31, PRPF38A, PRPF38B, PRPF4, PRPF6, PRPF8, PRRC1, PRRC2A, PRRC2B, PRRC2C, PSAP, PSIP1, PSMB6, PSMD6, PSME3, PSME3IP1, PSMG1, PSMG2, PSMG3, PSMG4, PSPC1, PTAR1, PTBP1, PTBP3, PTCD3, PTDSS2, PTGES2, PTPN1, PTPN2, PTRH1, PTRHD1, PUF60, PUM2, PUM3, PURA, PURB, PUS10, PUS7, PUS7L, PVR, PWP1, PWP2, PYCR2, PYGO2, QDPR, QSER1, RAB10, RAB11B, RAB11FIP5, RAB13, RAB14, RAB18, RAB21, RAB27A, RAB27B, RAB33B, RAB35, RAB3GAP1, RAB3GAP2, RAB6C, RAB7A, RAB9A, RABGGTA, RABGGTB, RABL3, RACK1, RAD1, RAD17, RAD18, RAD50, RALA, RALGAPA2, RAN, RANBP1, RANBP2, RANBP3, RANBP9, RANGAP1, RAPH1, RASSF3, RAVER2, RBBP7, RBM10, RBM12, RBM12B, RBM14, RBM15, RBM17, RBM25, RBM39, RBM45, RBM4B, RBM6, RBM8A, RBMX, RBP4, RC3H2, RCOR3, RDH13, RDH14, RECQL, REEP5, REL, RELCH, REPIN1, RER1, RETSAT, RFC3, RFC4, RFC5, RFT1, RFX1, RFX5, RHEB, RHOG, RHOT2, RIDA, RIMOC1, RING1, RINT1, RIOK1, RIOX2, RMDN3, RMND1, RNF214, RNF34, RNPS1, RO60, RPA1, RPA3, RPF2, RPL10A, RPL11, RPL12, RPL13A, RPL14, RPL15, RPL17, RPL18, RPL18A, RPL19, RPL21, RPL22, RPL23, RPL23A, RPL24, RPL26, RPL27, RPL27A, RPL28, RPL3, RPL30, RPL31, RPL34, RPL35, RPL35A, RPL36, RPL36A, RPL37A, RPL38, RPL39, RPL4, RPL6, RPL7, RPL7A, RPL8, RPL9, RPLP0, RPLP1, RPN2, RPP25L, RPP40, RPS10, RPS11, RPS12, RPS13, RPS14, RPS15, RPS15A, RPS16, RPS17, RPS18, RPS19, RPS2, RPS20, RPS21, RPS23, RPS24, RPS25, RPS26, RPS27, RPS28, RPS29, RPS3, RPS3A, RPS4X, RPS5, RPS6, RPS7, RPS8, RPS9, RPSA, RPTOR, RRAGC, RRP1B, RRP9, RRS1, RSL1D1, RTCB, RTN1, RTN3, RTRAF, RUVBL2, S100A3, SACM1L, SAE1, SAMM50, SARS2, SCAF8, SCAMP2, SCAMP3, SCAMP4, SCAPER, SCD, SCFD2, SCLY, SCO1, SCO2, SCP2, SCPEP1, SCUBE1, SCYL1, SDF2, SDF2L1, SDHA, SDHAF4, SDHC, SDR39U1, SEC16A, SEC23IP, SEC24A, SEC24B, SEC24C, SEC61B, SEC62, SEH1L, SEMA3B, SEMA3F, SENP3, SEPHS1, SEPTIN5, SERBP1, SERGEF, SETD1A, SETD3, SF3A1, SF3A2, SF3A3, SF3B1, SF3B2, SF3B3, SF3B4, SFSWAP, SFXN1, SFXN2, SGF29, SGPL1, SGTA, SH3BP5L, SHMT2, SHPK, SIGMAR1, SIN3A, SIRAL2, SIRPA, SIRT5, SLC11A2, SLC12A7, SLC17A5, SLC25A10, SLC25A11, SLC25A12, SLC25A44, SLC25A5, SLC25A6, SLC30A6, SLC30A7, SLC33A1, SLC35B2, SLC35B3, SLC37A4, SLC5A6, SLC7A6, SLC9A6, SLMAP, SMARCAL1, SMARCC2, SMARCD2, SMARCD3, SMC3, SMCHD1, SMDT1, SMG5, SMIM13, SMIM20, SMPD4, SMYD3, SNAP29, SNAP47, SNRNP40, SNRNP70, SNRPA, SNRPB, SNU13, SNX13, SNX2, SNX3, SNX30, SNX4, SNX8, SOAT1, SP3, SPAG9, SPATS2, SPCS1, SPCS2, SPCS3, SPECC1, SPRYD4, SPTBN2, SPTLC2, SQOR, SRBD1, SRC, SRI, SRP19, SRP54, SRP68, SRP72, SRPK1, SRPK2, SRPRB, SRRM2, SRRT, SRSF1, SRSF11, SRSF2, SRSF3, SRSF4, SRSF5, SRSF6, SRSF7, SRSF8, SS18, SSR3, SSRP1, SSU72, ST13, ST3GAL1, ST3GAL2, ST7, STARD3, STAT1, STAU1, STAU2, STEEP1, STIM1, STK11IP, STK4, STOML1, STOML2, STRADA, STRAP, STRIP1, STRN, STRN3, STRN4, STT3B, STX16, STX17, STXBP1, SUB1, SUCLG1, SUCLG2, SUGT1, SUPT16H, SURF2, SYNCRIP, SYNE2, SYNGR1, SYNJ2BP, SYNM, SYPL1, SYVN1, TACO1, TADA1, TAF1, TAF10, TAF15, TAF8, TAMM41, TAPT1, TARBP2, TARS2, TASOR, TATDN2, TBC1D12, TBC1D13, TBC1D23, TBCA, TBCC, TBCD, TBCE, TBL1X, TBPL1, TCEA1, TCERG1, TCOF1, TCP1, TDRD3, TECR, TEFM, TEX264, TFAM, TGFBRAP1, THEM6, THNSL1, THOC1, THOC3, THOC5, THOC6, THUMPD1, TIA1, TIAL1, TICAM2, TIGAR, TIMCC, TIMM10, TIMM22, TIMM29, TIMM9, TJAP1, TKT, TLE1, TLE3, TLE4, TLL2, TM2D3, TM9SF1, TM9SF2, TM9SF3, TM9SF4, TMED4, TMED8, TMEM106B, TMEM11, TMEM115, TMEM120A, TMEM126A, TMEM167A, TMEM209, TMEM222, TMEM230, TMEM35A, TMEM41B, TMEM67, TMEM87A, TMEM97, TMF1, TMLHE, TMX1, TMX2, TNRC6C, TOLLIP, TOMM34, TOMM70, TONSL, TOP2A, TOR1AIP1, TOR1AIP2, TPBG, TPD52L2, TPP2, TPPP3, TPR, TPRN, TPT1, TRA2B, TRABD, TRAF2, TRAPPC11, TRAPPC12, TRAPPC6B, TRAPPC8, TRAPPC9, TRIAP1, TRIM2, TRIM28, TRIM3, TRIR, TRMT11, TRMT13, TRRAP, TRUB1, TSC22D3, TSEN2, TSHZ3, TSLIG3A, TSPAN15, TSPAN6, TSR3, TST, TTC21B, TTC28, TTC5, TTN, TUBA4A, TUBG2, TUBGCP4, TUBGCP6, TUFM, TUSC3, TXN2, TXNDC12, TXNDC15, TXNRD2, TXNRD3, TYW5, U2AF2, UAP1L1, UBA2, UBA3, UBA52, UBAC2, UBAP2L, UBE2E3, UBE2G1, UBE2G2, UBE2M, UBE2O, UBE4B, UBL4A, UBQLN1, UBR7, UBXN4, UBXN7, UCHL5, UFSP2, ULK3, UNC93B1, UNG, UPF2, UPF3B, UQCC1, UQCC2, UQCRB, UQCRC1, UQCRFS1, UQCRH, UQCRQ, UROD, USE1, USP10, USP14, USP24, USP3, USP30, USP32, USP34, USP39, USP46, USP7, USP8, UVRAG, UXS1, VAC14, VAMP2, VAPA, VAPB, VDAC2, VDAC3, VEZT, VMA22, VMP1, VPS16, VPS18, VPS26A, VPS26B, VPS26C, VPS29, VPS33B, VPS35, VPS35L, VPS39, VPS41, VPS45, VPS54, VPS8, VPS9D1, VRK1, VRK2, VTI1A, VTN, VWA1, VWA8, WASF1, WASHC2C, WBP11, WDHD1, WDR11, WDR47, WDR5, WDR53, WDR55, WDR59, WDR70, WDR73, WDR77, WDR82, WDR89, WRAP53, WRNIP1, XPA, XPNPEP3, XPO1, XPO4, XPO7, XRCC4, XRCC5, XRCC6, XRN1, XRN2, YBX1, YBX3, YTHDC2, ZBTB14, ZC3H14, ZC3H15, ZC3H4, ZC3H7A, ZCCHC17, ZCCHC3, ZCCHC8, ZDHHC13, ZDHHC17, ZDHHC21, ZFYVE16, ZMPSTE24, ZMYM3, ZMYM4, ZNF185, ZNF207, ZNF318, ZNF462, ZNF521, ZNF598, ZNF638, ZNF706, ZNF827, ZNRD2, ZPR1, ZZEF1
Column: pnas.2001887117.sd01.xlsx-Dataset_S1C_K-means_clusters-Unnamed_3

Genes (1655): AAK1, AARS1, ABCA13, ABCB10, ABCB6, ABCE1, ABCF2, ABHD12, ABI1, ABI2, ABL1, ABR, ABRAXAS1, ABT1, ACAA2, ACACA, ACAD11, ACADVL, ACAT2, ACBD3, ACE, ACLY, ACO1, ACOT8, ACOT9, ACOX3, ACP1, ACP2, ACSS2, ACTR1A, ACTR1B, ACYP1, ADA, ADAM10, ADAM19, ADAR, ADAT1, ADGRG6, ADI1, ADISSP, ADK, ADO, ADSL, AFG2A, AFP, AGFG1, AGFG2, AGGF1, AGL, AGO1, AGO2, AGO3, AGO4, AGPAT1, AGPAT2, AGPAT3, AHCY, AIMP1, AIMP2, AK3, AKAP12, AKAP13, AKR1A1, AKR1B1, AKT3, ALDH16A1, ALDH18A1, ALDH1B1, ALDH4A1, ALDH6A1, ALDH9A1, ALG1, ALG11, ALG14, AMACR, AMFR, ANK1, ANKFY1, ANKMY2, ANKRD26, ANKRD27, ANKRD50, ANO1, ANO10, ANP32A, ANP32B, ANXA11, ANXA4, ANXA5, ANXA7, AOX1, AP2A1, AP2A2, AP2B1, AP2M1, AP2S1, AP3B1, AP3D1, AP3M1, APBA1, APOBEC3C, APPL1, APRT, ARAP1, ARAP3, ARCN1, ARF3, ARF4, ARFGAP2, ARFGEF2, ARFIP1, ARGLU1, ARHGAP1, ARHGAP21, ARHGAP39, ARHGEF11, ARHGEF40, ARIH1, ARIH2, ARL1, ARL2, ARL6IP6, ARMC10, ARMCX2, ARRB1, ARSA, ARSB, ARSK, ASAP1, ASAP2, ASCC1, ASCC2, ASCC3, ASMTL, ASNSD1, ASPM, ASPSCR1, ATAD5, ATIC, ATL1, ATL3, ATN1, ATOX1, ATP13A1, ATP1A1, ATP1A3, ATP2A2, ATP2C1, ATP5IF1, ATP7A, ATPAF2, ATXN1, ATXN3, B2M, B3GALNT2, B3GALT6, B3GNT9, B4GALT1, B4GALT4, BABAM1, BABAM2, BAD, BAIAP3, BANF1, BCAP29, BCAT2, BCKDHB, BCL2L1, BCL2L2, BCL7C, BCL9L, BCR, BDH2, BECN1, BET1, BICRA, BIN1, BKGD, BLMH, BLOC1S2, BLOC1S5, BLTP1, BLVRA, BLVRB, BMI1, BMP1, BMPR1A, BNIP1, BOD1, BOK, BORCS5, BORCS8, BPHL, BPNT1, BRAF, BRCA1, BRCC3, BRD3, BRK1, BRMS1L, BTBD2, BUB3, BZW1, BZW2, C1orf174, C1orf21, C1orf35, C2orf76, C7, C8orf82, CAB39L, CAD, CALR, CAMK2B, CAMK2G, CAMLG, CAMSAP1, CAMSAP2, CAPN15, CAPZA1, CAPZA2, CAPZB, CARD19, CARMIL1, CARS1, CASK, CASKIN2, CASP1, CASP7, CASP9, CAST, CBFB, CBR3, CBR4, CC2D1B, CCAR1, CCDC25, CCDC6, CCDC9, CCDC90B, CCM2, CCSER2, CD58, CD63, CDC16, CDK1, CDK19, CDK5, CDK5RAP3, CDV3, CEMIP2, CENPB, CENPM, CENPV, CEP152, CEP170B, CEP41, CEPT1, CES2, CGREF1, CHAMP1, CHCHD5, CHD1L, CHD3, CHEK2, CHKB, CHLSN, CHMP1B, CHMP4A, CHMP4B, CHMP5, CHSY1, CIRBP, CLASP1, CLASP2, CLDND1, CLIC6, CLIP1, CLIP2, CLPTM1L, CLTB, CMC4, CMPK1, CNDP2, CNPY2, CNPY3, CNST, COL21A1, COLGALT1, COMMD2, COMMD3, COMMD6, COMMD8, COMT, COPA, COPB1, COPB2, COPE, COPG1, COPRS, COPS2, COPS4, COPS7A, COPZ1, CORO1A, CORO2A, CORO2B, COX18, CPD, CPNE1, CPNE2, CPNE3, CPNE7, CPOX, CPQ, CPS1, CPT1A, CPTP, CRELD2, CRIP2, CRK, CRKL, CROCC, CRTAP, CRYZL1, CSK, CSPG4, CST3, CTBP1, CTBP2, CTPS2, CTSA, CTSC, CTTN, CTTNBP2NL, CUL4A, CUTA, CUX1, CXorf38, CYFIP1, CYFIP2, CYRIB, DAPK3, DARS1, DARS2, DBT, DCAF8, DCAKD, DCLK3, DCPH1, DCPS, DCTN1, DCTN2, DDB2, DDHD2, DDOST, DDT, DDX19A, DDX19B, DDX50, DECR1, DECR2, DENND10, DENND6A, DERA, DERL2, DESI2, DFFA, DGKK, DGUOK, DHRS4, DHRSX, DHX34, DIAPH1, DIP2A, DIP2C, DIS3L2, DKK3, DLG1, DLG5, DLGAP5, DNAAF10, DNAJC10, DNAJC13, DNAJC17, DNAJC19, DNAJC5, DNAL1, DNM1, DNM1L, DNM2, DNMT3A, DNPEP, DNPH1, DOCK7, DOK1, DOP1B, DPF3, DPM1, DPP3, DPP4, DPP7, DPP9, DPY19L3, DR1, DRG2, DTNA, DTYMK, DUS1L, DUSP22, DUSP3, DXO, DYNC1H1, DYNC1I2, DYNC1LI2, DYNLL1, DYNLL2, DYNLRB1, DYNLT1, ECH1, ECHDC1, ECI1, EEF1A1, EEF1A2, EEF1B2, EEF1D, EEF2, EFL1, EGLN1, EHD4, EHHADH, EI24, EIF2AK2, EIF2B1, EIF2D, EIF2S2, EIF4A1, EIF5A, ELMO2, ELMOD2, ELOB, ELOF1, ELP5, EMD, EML1, ENDOD1, ENTPD4, ENTPD5, EOGT, EPHA2, EPHX1, EPN1, EPN2, EPRS1, EPS15, ERAP1, ERCC5, ERGIC1, ERGIC2, ERI3, ERLIN1, ERLIN2, ESCO2, ESD, ESYT1, ESYT2, ETFA, ETFB, EVA1A, EWSR1, EXOC1, EXOC2, EXOC3, EXOC4, EXOC5, EXOC8, EXOG, EXTL2, EZR, F13A1, F2, FAABTP, FABP3, FABP5, FADS1, FAHD2A, FAHD2B, FAM111A, FAM114A2, FAM120A, FAM20B, FAM234A, FAM3C, FAN1, FASN, FAT2, FBXL18, FBXL2, FCHO2, FCSK, FDPS, FDXR, FERRY3, FH, FHOD1, FIBIN, FIG4, FIRRM, FKBP11, FKBP14, FKBP15, FKBP2, FKBP3, FKRP, FLOT2, FNBP1L, FNDC3A, FNTA, FNTB, FOCAD, FOXC1, FOXC2, FOXJ2, FOXP1, FOXRED2, FPGT, FRY, FUBP1, FUBP3, FUCA1, FUS, FUT8, FXN, FYCO1, GAA, GALC, GALE, GALK1, GALNS, GALNT1, GALNT10, GALNT2, GALT, GANAB, GAS2L1, GAS7, GATD1, GATD3, GC, GCC2, GCN1, GCNT1, GCSH, GDAP1, GDI2, GDPGP1, GET3, GFPT1, GFUS, GGPS1, GHDC, GIT1, GLO1, GLUD1, GMFB, GMIP, GMPPA, GMPPB, GMPR, GNE, GNL1, GNPAT, GNPDA2, GOLGA2, GOLGA5, GOLGB1, GOLPH3, GORAB, GORASP1, GORASP2, GPALPP1, GPAT4, GPI, GPT2, GPX3, GPX7, GRHPR, GSDMD, GSR, GSS, GSTK1, GSTM1, GSTM5, GSTO1, GSTP1, GSTT1, GSTT2, GSTZ1, GTF3C6, GUCY2F, GUSB, H1-0, H2AZ1, H3-3A, HABP4, HACD1, HACL2, HARS1, HAUS3, HAUS5, HBD, HBG1, HDDC2, HDGF, HDGFL3, HDHD2, HEATR6, HEBP1, HEMK2, HEXA, HEXB, HIBADH, HINT1, HIVEP2, HK1, HK2, HLCS, HMGB1, HMGB3, HMGCL, HMGN1, HMGN3, HMGN4, HNRNPA0, HNRNPA1, HNRNPA3, HNRNPH1, HNRNPH3, HNRNPK, HNRNPL, HNRNPLL, HNRNPR, HNRNPU, HNRNPUL1, HNRNPUL2, HOMER3, HOOK3, HPCAL1, HPRT1, HRC, HS1BP3, HSDL1, HSP90B1, HSPA12A, HYLS1, HYPK, IARS1, ICAM1, ICMT, IDH1, IDH2, IDS, IFI16, IFT22, IFT27, IFT70A, IFT88, IGF2, IGF2BP2, IGF2BP3, IGFBP2, IKBIP, IL27RA, ILRUN, INPP1, INPP5K, INPPL1, INSR, INTS13, INTS14, INTS3, IPO13, IPO5, IPO7, IPO9, IQSEC1, IRF2BPL, ISOC2, ITGA5, ITGA7, ITGB1BP1, ITPR2, ITPR3, IVNS1ABP, JOSD2, JPT1, KAT14, KCMF1, KCTD15, KGD4, KHDRBS1, KHDRBS3, KIAA0753, KIAA1671, KIAA1755, KIF3B, KIF5A, KIFBP, KLC2, KNTC1, KPNA3, KPNB1, KRAS, KRTAP9-6, KTN1, LACTB, LACTB2, LAMA5, LAMB1, LAMP1, LAMTOR2, LANCL1, LANCL2, LARP1B, LARP7, LARS1, LCLAT1, LDAF1, LDLR, LEMD3, LMAN1, LMF2, LMNB1, LOXL4, LPCAT2, LPCAT3, LPXN, LRCH2, LRCH3, LRRC15, LRRC28, LRRC40, LRRC57, LRRC8A, LRRFIP1, LRRFIP2, LRSAM1, LSM1, LSM3, LSM4, LTA4H, LTBR, LTF, LTO1, LUZP1, LYPLA1, LYPLA2, LYPLAL1, LYST, MACF1, MACROH2A1, MALT1, MAN1B1, MAN2B1, MAN2B2, MANEA, MAP1S, MAP2K1, MAP2K2, MAP2K6, MAP3K20, MAP3K6, MAP7D3, MAPDA, MAPK1, MAPK11, MAPK3, MAPK8, MAPK9, MAPRE1, MAST4, MAT2B, MATR3, MAVS, MB21D2, MBOAT7, MCFD2, MECP2, MECR, MED22, MELK, MEMO1, METAP1, METAP2, METTL1, MFF, MFGE8, MGAT4B, MGST1, MGST3, MICAL2, MICALL2, MICOS13, MICU3, MIDEAS, MIEN1, MIGA2, MIOS, MLEC, MLLT1, MMAA, MMAB, MMP15, MOB1B, MOB2, MOCOS, MOCS2, MOGS, MOV10, MPI, MPP7, MPV17, MRGPRF, MRI1, MROH1, MRPL14, MRPL16, MRPL18, MRPL24, MRPL33, MRPL41, MRPL50, MRPL55, MRPS34, MRPS35, MSH3, MSI2, MSTO1, MT-CO1, MT-CO2, MT-ND1, MTA1, MTAP, MTARC2, MTDH, MTFMT, MTHFD1, MTHFD1L, MTHFR, MTMR12, MTMR6, MTX2, MUC19, MVD, MYCBP, MYCBP2, MYG1, MYO18A, MYO1D, MYO5A, MYO9B, NABP1, NADK, NADK2, NADSYN1, NAE1, NAGA, NAGK, NAGLU, NANS, NAP1L1, NAP1L4, NAPG, NAPRT, NARS1, NARS2, NAXD, NBEAL1, NBN, NCBP2AS2, NCEH1, NCK2, NCKAP1, NCKIPSD, NCOR2, NCS1, NDRG1, NDUFA12, NDUFA5, NDUFA7, NDUFB10, NDUFB8, NDUFS1, NDUFS2, NDUFS4, NDUFS6, NDUFS8, NDUFV1, NDUFV2, NECAP2, NEDD8, NEMP2, NENF, NEURL4, NF2, NFKB1, NFXL1, NFYC, NHERF1, NHLRC2, NIF3L1, NIN, NIPSNAP1, NIPSNAP2, NIPSNAP3A, NIT1, NLN, NLRX1, NME2, NME3, NME7, NMNAT1, NMT2, NNT, NONO, NOP10, NPEPPS, NQO2, NRF1, NSD3, NSF, NSMAF, NT5C2, NT5C3B, NTAN1, NTM, NTMT1, NTPCR, NUBPL, NUCB2, NUDCD1, NUDCD3, NUDT11, NUDT12, NUDT18, NUDT19, NUDT5, NUMB, NUP58, OLA1, OLFML2A, OMA1, OPA3, OPHN1, OPLAH, OPTN, OSBPL10, OSBPL9, OSGEPL1, OSM, OSTC, OSTF1, OTUB1, OTULIN, OVCA2, OXCT1, OXR1, P2RX4, P3H1, P3H4, P4HB, P4HTM, PAFAH1B1, PAFAH1B2, PAIP1, PAK1, PAK2, PAK3, PAK4, PALM2AKAP2, PAM, PANK4, PARD3, PARK7, PARN, PARP16, PBXIP1, PCBP4, PCID2, PCIF1, PCK2, PCLO, PCMT1, PCMTD1, PCNP, PCNX3, PCYOX1, PDAP1, PDCD10, PDCD5, PDCD6IP, PDCL3, PDE2A, PDE4DIP, PDF, PDIA6, PDK1, PDPK1, PDXDC1, PDXK, PDZD8, PEBP1, PEDS1, PEF1, PFAS, PFDN4, PGD, PGGT1B, PGK2, PGLS, PGM2, PGM2L1, PGM3, PGPEP1, PGRMC1, PGRMC2, PHACTR2, PHETA1, PHF12, PHF2, PHGDH, PHIP, PI4K2B, PI4KA, PICALM, PIGK, PIGS, PIGT, PIK3CA, PIK3CB, PIK3CD, PIN1, PIN4, PIP4K2A, PIP4K2B, PIP4P2, PIR, PITPNA, PITPNB, PITPNM2, PITRM1, PKD2, PKN3, PKNOX1, PKP4, PLA2R1, PLBD2, PLCB1, PLCD1, PLD1, PLEC, PLEKHA3, PLEKHF2, PLGRKT, PLK1, PLOD1, PLOD3, PLP2, PLPBP, PLPP1, PLXNA2, PM20D2, PML, PMM2, PMS2, PNPO, POC1A, POFUT2, POFUT4, POLD2, POLR2M, POMGNT1, PON2, PPA1, PPCS, PPFIA1, PPHLN1, PPIB, PPIH, PPIL1, PPIL3, PPM1A, PPM1B, PPM1F, PPOX, PPP1CA, PPP1CC, PPP1R11, PPP1R2, PPP1R21, PPP1R7, PPP2CB, PPP2R3A, PPP2R5C, PPP2R5D, PPP5C, PPP6R2, PRAF2, PRAG1, PRCP, PRDX2, PRDX3, PRDX4, PRDX5, PREP, PRKAA1, PRKAG1, PRKAG2, PRKAR2A, PRKAR2B, PRKDC, PRKG1, PRKRA, PRPF39, PRPS1, PRPS2, PRPSAP1, PRPSAP2, PRR12, PRR5L, PRTFDC1, PRXL2B, PSMB8, PSMD5, PSMD9, PSPH, PSTPIP2, PTBP2, PTGFRN, PTGR1, PTK2, PTMA, PTP4A1, PTPA, PTPMT1, PTPN21, PTPN23, PTPN9, PTPRA, PTPRK, PTTG1IP, PUDP, PUS1, PUS3, PYCARD, PYCR1, PYM1, QNG1, QPCTL, QRSL1, RAB12, RAB1A, RAB1B, RAB22A, RAB24, RAB2A, RAB2B, RAB31, RAB32, RAB34, RAB3B, RAB3D, RAB4A, RAB4B, RAB5A, RAB5B, RAB5C, RAB6A, RAB8A, RAB8B, RABEP1, RABEP2, RABGAP1L, RABIF, RACGAP1, RAD23A, RAD23B, RALB, RALBP1, RALY, RAP1A, RAPGEF1, RARS1, RARS2, RASA2, RAVER1, RBFOX2, RBKS, RBL2, RBM15B, RBMS1, RBMS2, RBMS3, RBMXL1, RBPJ, RBSN, RBX1, RCC1, RCC2, RCN1, RCN2, RDH11, RDX, REDIC1, REEP3, RELA, RELB, RELCH, REPS1, RFFL, RGS10, RGS19, RHBDD1, RHOT1, RMDN1, RMDN2, RNASEH2B, RNASET2, RNF14, RNF185, RNF213, RNF220, RNF7, RNPEP, RPL10, RPL13, RPL22L1, RPL26L1, RPL29, RPL32, RPL36AL, RPL5, RPLP2, RPN1, RPN2, RPS27L, RPS4Y1, RPS6KA2, RPS6KA3, RPS6KA5, RSBN1L, RTCA, RTN2, RTN4, RUFY1, RUFY2, RUFY3, RUVBL1, RWDD4, RXRA, RXRB, RYR1, S100A13, S100A2, SAMD4A, SAMD4B, SAMD9, SAMD9L, SAR1A, SAR1B, SARNP, SART3, SBDS, SCARB2, SCCPDH, SCFD1, SCIN, SCMH1, SCRN2, SCRN3, SDHB, SDSL, SEC11A, SEC13, SEC22A, SEC22B, SEC23A, SEC31A, SEC31B, SEC61A1, SEC63, SELENOF, SEMA4B, SEMA4C, SENP8, SEPTIN6, SERINC5, SERPINB9, SERPIND1, SERPINF1, SESTD1, SET, SETMAR, SF1, SFPQ, SFT2D3, SFXN3, SGSH, SH2D4A, SH3BP1, SH3D19, SH3KBP1, SIL1, SLC12A4, SLC12A9, SLC15A4, SLC25A1, SLC25A15, SLC25A20, SLC25A22, SLC25A24, SLC25A3, SLC25A33, SLC25A35, SLC25A40, SLC25A52, SLC26A2, SLC27A1, SLC2A1, SLC2A6, SLC30A5, SLC30A9, SLC35C1, SLC35E1, SLC35F6, SLC36A1, SLC36A4, SLC38A10, SLC43A3, SLC4A7, SLC6A9, SLC75A1, SLC9A1, SLK, SMAD2, SMARCC2, SMC2, SMPD1, SMTN, SMYD2, SMYD5, SNAPIN, SND1, SNRPC, SNRPD1, SNRPD2, SNRPD3, SNRPE, SNRPF, SNX1, SNX12, SNX15, SNX25, SNX27, SNX29, SNX5, SNX6, SNX9, SOD1, SORBS1, SORD, SOS1, SP1, SP2, SPARCL1, SPG21, SPG7, SPRYD7, SPTLC1, SRD5A3, SREK1, SRGAP2, SRP9, SRPRA, SRSF10, SSB, SSNA1, SSR1, SSR2, SSR4, STAG1, STAMBP, STAMBPL1, STARD3NL, STAT3, STAT5B, STBD1, STK11, STK24, STK25, STRN3, STT3A, STUB1, STX18, STX4, STX7, STX8, STXBP3, SUCLA2, SUGCT, SUOX, SURF1, SURF4, SVIL, SYAP1, SYNE3, SYNJ2, TAB1, TACSTD2, TAF5L, TALDO1, TANC2, TANK, TAOK1, TAOK2, TAOK3, TAP1, TAP2, TAPBP, TARDBP, TASP1, TATDN1, TBC1D10B, TBC1D22A, TBC1D24, TBC1D25, TBC1D4, TBC1D5, TBC1D8B, TBC1D9B, TBCEL, TBCK, TBL1XR1, TCEAL1, TCIRG1, TDP1, TECPR1, TENM3, TEX2, TF, TFG, TGFB1, THOP1, THRAP3, THTPA, THYN1, TIMM8A, TIMP2, TIPRL, TK2, TM7SF2, TMA16, TMCC1, TMED1, TMED10, TMED2, TMED3, TMED5, TMED9, TMEM132A, TMEM134, TMEM165, TMEM192, TMEM205, TMEM214, TMEM223, TMEM237, TMEM245, TMEM260, TMEM39A, TMEM39B, TMEM62, TMEM63A, TMEM87B, TMOD1, TMPO, TMTC3, TMUB1, TMX3, TMX4, TNFRSF1A, TNPO1, TOGARAM1, TOP2B, TOR1AIP1, TOR3A, TOX2, TP53I3, TPI1, TPM1, TPP1, TPST1, TPST2, TRA2A, TRAF3, TRAM1, TRAPPC10, TREX1, TRIM25, TRIM33, TRIM56, TRIP10, TRIP11, TRIP4, TRIP6, TRMT2A, TRMT5, TRNT1, TRPT1, TRPV2, TRPV4, TSLIG3B, TSN, TSNAX, TSPAN9, TSSC4, TTC39C, TTC7B, TTC9C, TTLL12, TTPAL, TUBAL3, TUBGCP3, TWF1, TWF2, TXLNA, TXN, TXNDC11, TXNDC5, TXNL4A, TYMP, UAP1, UBA1, UBA6, UBE2D3, UBE2F, UBE2I, UBE2J1, UBE2K, UBE2L3, UBE2L6, UBE2N, UBE2Q1, UBE2V2, UBE2Z, UBE3C, UBE4A, UBFD1, UBIAD1, UBLCP1, UBTF, UCHL1, UCHL3, UFC1, UFL1, UFM1, UGGT1, UGGT2, UMAD1, UNC119B, UQCRC2, USF2, USO1, USP12, USP16, USP25, USP40, USP47, USP48, USP5, USP6NL, USP9X, VAMP3, VARS1, VAT1, VAV2, VBP1, VDAC1, VIPAS39, VKORC1L1, VLDLR, VNN2, VPS13C, VPS36, VPS37C, VPS4A, VPS4B, VPS50, WARS1, WARS2, WASF2, WASHC3, WASHC4, WASHC5, WASL, WBP1L, WDFY1, WDR13, WDR37, WDR4, WDR44, WDR45B, WDR48, WDR91, XIAP, XPO6, XPOT, XPR1, XRCC1, XXYLT1, XYLB, YARS1, YEATS4, YES1, YIF1A, YIF1B, YIPF4, YIPF5, YLPM1, YWHAB, YWHAE, YWHAG, YWHAQ, ZDHHC5, ZFAND1, ZFP90, ZFPL1, ZFR, ZFTRAF1, ZFYVE19, ZFYVE9, ZKSCAN8, ZMIZ1, ZMYND8, ZNF326, ZNF346, ZNF395, ZNF428, ZNF512, ZNF618, ZNF628, ZNF667, ZRANB2, ZW10, ZWILCH
Column: pnas.2001887117.sd01.xlsx-Dataset_S1C_K-means_clusters-Unnamed_5

Paper: PMC7414183 (part 1 of 3)
